Paper: PMC5341171
Source: Rummagene, which extracts columns of genes from supplementary tables. Genes are given as human symbols even where the study used another organism, and not in the table's order.

Column: 12884_2017_Article_1259.nxml--Participant
Caption: All participants described births in which complications had arisen (see Table 1). Table **2**  Impact of Event Scale scores with subscalesF1F2F3F4F5F6F7F8F9F10F11
Genes (9): F3 F9 F10 ATP5PF F8 F7 F5 F11 F2
